Source: Rummagene, which extracts columns of genes from supplementary tables. Genes are given as human symbols even where the study used another organism, and not in the table's order.

Genes (14): CACNA2D2 ELOC LIMK2 MBD1 NPLOC4 PALM2AKAP2 PEX1 RDX RPL34 SEC16A SELENBP1 STARD10 TGM2 ZNF669
Column: AJA-23-259.nxml--Symbol
Caption: **Supplementary Table 3**  Identification of pivotal progressionfree survivalrelated alternative splicing events in the cancer genome atlas from the least absolute shrinkage and selection operator regression modelPEX1RDXNPLOC4MBD1CACNA2D2ZNF669AKAP2TCEB1SELENBP1STARD10RPL34PPP4R1LTGM2SEC16ALIMK2

Paper: PMC8152425
